Paper: PMC10203952
Gene lists read by software from the paper's tables and supplementary files (Rummagene). Names were converted to human gene symbols, whatever the organism studied; row order is not kept.

Column: DataSheet_1.docx-0-Gene_name
Caption: multiplex PEA technology (Olink® Explore 384-Oncology and -Inflammation panel, Olink Proteomics, Uppsala, Sweden) ( **Supplementary Tables 1**)  Click here for additional data file
Genes (364): AARSD1 ABL1 ACAA1 ACP6 ADAMTS15 ADAMTS8 ADCYAP1R1 ADGRG1 ADM AGR3 AIF1 AIFM1 AKR1B1 AKT3 ALPP AMBP AMIGO2 ANGPT2 ANGPTL7 ANKRD54 APBB1IP APEX1 AREG ARG1 ARHGAP1 ARHGAP25 ARSB ATG4A ATOX1 ATP6AP2 ATP6V1D BAIAP2 BAMBI BGN BIRC2 BTC C4BPB CA11 CA12 CA14 CA9 CALB1 CALCOCO1 CAMKK1 CAPG CASP8 CBLN4 CCL8 CCN1 CCN4 CCT5 CD1C CD207 CD27 CD28 CD300E CD300LF CD302 CD33 CD38 CD5 CDC27 CDC37 CDHR2 CDKN1A CDKN2D CDNF CEACAM1 CEACAM3 CEACAM5 CEP20 CEP85 CES2 CES3 CFC1 CHAC2 CIAPIN1 CLEC6A CLMP CNPY4 CNTN2 COX5B CPE CPVL CPXM1 CRACR2A CREG1 CRH CRISP2 CRNN CTSF CTSV CXCL8 DAB2 DCBLD2 DCTN1 DCTN2 DCXR DDAH1 DKKL1 DLL1 DNAJB1 DPEP2 DPP6 DPY30 DRG2 DSG3 DSG4 DTX3 EDA2R EGFL7 ELOA ENTPD2 EPHA2 EPS8L2 ERBB2 ERBB4 ERBIN ERP44 F3 FAM3B FCGR2B FCRLB FEN1 FES FGF21 FGF23 FGFBP1 FGFR2 FLI1 FLT1 FLT3 FLT4 FMR1 FOLR1 FOLR3 FOXO3 FURIN FUS FXN GALNT10 GALNT2 GALNT7 GCG GCNT1 GFAP GFER GFOD2 GFRA1 GFRA2 GH2 GNE GPA33 GPC1 GRPEL1 GSAP GSTA3 HAGH HAO1 HAVCR1 HBEGF HBQ1 HDGF HGS HMBS HPGDS HS3ST3B1 HS6ST1 HSPB6 HTRA2 ICOSLG IDUA IGF1R IGSF3 IKZF2 IL13RA1 IL6 INPP1 INPPL1 IQGAP2 ITGAV ITGB1BP1 ITGB5 ITGB7 KAZALD1 KDR KIFBP KIR2DL3 KIR3DL1 KLK1 KLK10 KLK11 KLK12 KLK13 KLK14 KLK4 KLK6 KLK8 KRT18 L1CAM LAG3 LAT2 LEFTY2 LHB LPCAT2 LRIG1 LRP1 LRRC25 LSM1 LTA4H LTBP3 LYAR LYN LYPD3 LYPD8 MAEA MAGED1 MANSC1 MAP3K5 MAVS MDK MED18 METAP2 MIA MME MMP12 MOG MPI MSLN MSRA MUC16 MZT1 NAMPT NBL1 NCS1 NDUFS6 NECTIN4 NELL1 NFKBIE NINJ1 NPTN NPY NT5E NTF4 NUCB2 NUDT2 OGFR OMG OPTC P4HB PDCD1 PDCD1LG2 PDGFC PDP1 PFKFB2 PLA2G15 PLXDC1 PODXL PODXL2 POLR2F PPM1A PPME1 PPP1R12A PPY PQBP1 PRDX6 PRKRA PRTG PSMA1 PSMD9 PSRC1 PVALB RABEPK RAD23B RANGAP1 RARRES1 RASSF2 RBP2 RBP5 RET RIGI RILP RNF41 RP2 RRM2 RRM2B RSPO3 RTBDN RTN4R RUVBL1 S100A12 S100A4 SCAMP3 SCG2 SCLY SCP2 SEMA4C SEPTIN9 SERPINA9 SEZ6L SEZ6L2 SF3B4 SFTPA1 SFTPA2 SH2B3 SIAE SIGLEC6 SIGLEC9 SIRT2 SLAMF6 SLAMF8 SLITRK2 SMAD1 SMAD5 SMOC1 SNAP29 SORCS2 SORD SPARC SPINK6 SRC SRP14 ST3GAL1 STAT5B STX16 STX4 STX6 STXBP3 SUGT1 TACC3 TACSTD2 TAFA5 TBC1D23 TBL1X TEK TFPI2 TGFBR2 TJAP1 TMPRSS15 TNF TNFRSF12A TNFRSF19 TP53 TPMT TRIAP1 TXNDC15 UBAC1 USO1 UXS1 VAT1 VEGFC VMO1 VNN2 VPS37A VPS53 VTCN1 VWA1 WFDC12 WFDC2 WIF1 XCL1 XPNPEP2 YES1 ZBTB16

Column: DataSheet_1.docx-1-Gene_name
Caption: multiplex PEA technology (Olink® Explore 384-Oncology and -Inflammation panel, Olink Proteomics, Uppsala, Sweden) ( **Supplementary Tables 1**)  Click here for additional data file
Genes (366): ACTN4 ADA ADAM23 ADGRE2 AGER AGRN AGRP ALDH3A1 AMBN AMN ANGPT1 ANGPTL2 ANGPTL4 ANXA11 AOC1 ARHGEF12 ARNT ARTN ATP5IF1 AXIN1 B4GALT1 BACH1 BANK1 BCL2L11 BCR BID BSG BTN2A1 BTN3A2 C1QA CASP2 CCL11 CCL13 CCL17 CCL20 CCL21 CCL22 CCL23 CCL24 CCL25 CCL26 CCL28 CCL3 CCL4 CCL7 CCN2 CD160 CD200 CD200R1 CD22 CD244 CD276 CD4 CD40 CD40LG CD48 CD58 CD6 CD70 CD79B CD83 CD84 CDON CDSN CEACAM21 CEP164 CHRDL1 CKAP4 CLEC4A CLEC4C CLEC4D CLEC4G CLEC7A CLIP2 CLSTN2 CNTNAP2 COL9A1 COLEC12 CRELD2 CRHBP CRIM1 CRKL CRLF1 CSF1 CSF3 CST7 CTRC CTSC CTSO CXADR CXCL1 CXCL10 CXCL12 CXCL14 CXCL17 CXCL3 CXCL6 CXCL8 CXCL9 DAG1 DAPP1 DBNL DECR1 DFFA DGKZ DNAJA2 DNER DNPH1 DPP10 EDAR EGF EGLN1 EIF4G1 EIF5A ENAH ENPP5 ENPP7 EPCAM EPHA1 EPO ERBB3 ESM1 F2R FABP1 FABP9 FASLG FCAR FCRL2 FCRL3 FCRL6 FGF19 FGF2 FGF5 FIS1 FKBP1B FLT3LG FOXO1 FST FSTL3 FXYD5 GAL GALNT3 GBP2 GLOD4 GMPR GOPC GZMA GZMB HCLS1 HEXIM1 HGF HLA-DRA HLA-E HPCAL1 HSD11B1 HSPA1A ICA1 ICAM4 IDS IFNG IFNGR1 IFNLR1 IKBKG IL10 IL10RA IL10RB IL11 IL12B IL12RB1 IL13 IL15 IL15RA IL16 IL17A IL17C IL17D IL17F IL17RB IL18 IL18R1 IL1A IL1B IL1R2 IL1RN IL2 IL20 IL20RA IL22RA1 IL24 IL2RB IL32 IL33 IL36R IL3RA IL4 IL4R IL5 IL5RA IL6 IL7 IRAK1 IRAK4 ISM1 ITGA11 ITGA6 ITGB6 ITM2A JCHAIN JUN KLRB1 KLRD1 KRT19 KYNU LAIR1 LAMA4 LAMP3 LAP3 LAT LGALS4 LGALS9 LGMN LHPP LIFR LILRB4 LRRN1 LSP1 LTA LTBR LTO1 LY6D LY75 LY9 MANF MAP2K6 MAPK9 MATN2 MEGF10 MEPE MERTK METAP1D MGLL MGMT MILR1 MLN MMP1 MMP10 MPIG6B MVK MYO9B MZB1 NBN NCF2 NCK2 NCLN NCR1 NELL2 NFASC NFATC1 NFATC3 NME3 NPPC NRTN NT5C3A NTF3 NUB1 NUDC OMD OSCAR OSM PADI2 PAPPA PARP1 PCDH1 PDGFB PDLIM7 PGF PIK3AP1 PKLR PLA2G4A PLAUR PLXNA4 PNLIPRP2 PNPT1 PON3 PPP1R9B PRDX3 PRDX5 PREB PRELP PRKAB1 PRKCQ PROK1 PRSS8 PSIP1 PSMG3 PSPN PTH1R PTPN6 PTPRM PTX3 RAB37 RAB6A RABGAP1L REG4 RGS8 ROBO1 SAMD9L SCG3 SCGB1A1 SCGB3A2 SCGN SCRN1 SELPLG SERPINB8 SH2D1A SHMT1 SIGLEC1 SIGLEC10 SIRPB1 SIT1 SKAP2 SLAMF1 SLAMF7 SLC39A5 SMOC2 SMPDL3A SPINK4 SPINT2 SPON1 SPRY2 SRPK2 STX8 SULT2A1 TANK TBC1D5 TFF2 TGFA TGFB1 TIMP3 TLR3 TNF TNFAIP8 TNFRSF11A TNFRSF11B TNFRSF13B TNFRSF13C TNFRSF14 TNFRSF4 TNFSF10 TNFSF11 TNFSF12 TNFSF13 TPP1 TPSAB1 TPT1 TRAF2 TREM2 TRIM21 TRIM5 VASH1 VEGFA VEGFD WAS WFIKKN2 WNT9A YTHDF3

Column: DataSheet_1.docx-2-Protein
Caption: multiplex PEA technology (Olink® Explore 384-Oncology and -Inflammation panel, Olink Proteomics, Uppsala, Sweden) ( **Supplementary Tables 1**)  Click here for additional data file
Genes (200): ADAMTS8 ADGRE2 ADM AGRP AMIGO2 ANGPTL4 ANGPTL7 APEX1 AREG ARHGEF12 ARSB ATP5IF1 BID BIRC2 CALCOCO1 CASP8 CBLN4 CCL20 CCL23 CD1C CD200 CD22 CD28 CD300E CD40LG CD58 CD84 CFC1 CKAP4 CLEC4A COL9A1 COX5B CPVL CPXM1 CRACR2A CREG1 CRH CRNN CSF1 CSF3 CTRC CTSV CXADR CXCL8 CXCL9 DAB2 DAG1 DNAJA2 DNER DPEP2 DPP6 DPY30 DSG3 DSG4 EDA2R EDAR EGF EGFL7 ENPP5 EPCAM ERBB4 ESM1 F2R FASLG FCGR2B FGF21 FGF23 FGFBP1 FKBP1B FLT1 FLT3 FST GALNT10 GALNT2 GALNT7 GFRA1 GH2 GPA33 GZMB HAGH HBEGF HGF HPGDS HS3ST3B1 ICAM4 ICOSLG IDS IFNG IGSF3 IL12RB1 IL15 IL16 IL17A IL1R2 IL6 INPP1 ITGB1BP1 ITGB6 KLK13 KRT18 KYNU L1CAM LAP3 LGALS4 LGALS9 LPCAT2 LRP1 LRRN1 LSM1 LSP1 LTA LY75 LYN LYPD3 MAGED1 MAP2K6 MAP3K5 MAPK9 MDK MEGF10 MERTK MILR1 MLN MMP1 MMP12 MPI MPIG6B MYO9B MZB1 NCF2 NCS1 NDUFS6 NELL1 NELL2 NME3 NPPC NPTN NUCB2 NUDT2 OMG PCDH1 PDGFB PFKFB2 PLA2G15 PLXNA4 PODXL POLR2F PON3 PPME1 PRDX6 PREB PRKCQ PRTG PTX3 RARRES1 RASSF2 RET RNF41 RRM2B RSPO3 S100A12 SCAMP3 SCRN1 SEMA4C SEZ6L SEZ6L2 SFTPA2 SIGLEC6 SKAP2 SLAMF8 SLC39A5 SMOC1 SMPDL3A SORD SPARC SPINK4 SPON1 ST3GAL1 STX4 STXBP3 TAFA5 TBC1D23 TBC1D5 TMPRSS15 TNFRSF13C TNFSF10 TNFSF11 TNFSF12 TPMT TPP1 TPSAB1 TRIAP1 TRIM21 UBAC1 UXS1 VAT1 VEGFC VEGFD VPS37A WNT9A

Column: DataSheet_1.docx-5-Secretome_proteins
Caption: multiplex PEA technology (Olink® Explore 384-Oncology and -Inflammation panel, Olink Proteomics, Uppsala, Sweden) ( **Supplementary Tables 1**)  Click here for additional data file
Genes (25): ADM ANGPTL4 CCL20 CCL23 CD40LG CREG1 CRH CSF1 CSF3 CXCL8 CXCL9 ESM1 FASLG FGF21 FGF23 FLT1 FST GH2 GZMB HBEGF HGF IFNG IL15 VEGFC VEGFD

Column: DataSheet_1.docx-5-Secretome_proteins_1
Caption: multiplex PEA technology (Olink® Explore 384-Oncology and -Inflammation panel, Olink Proteomics, Uppsala, Sweden) ( **Supplementary Tables 1**)  Click here for additional data file
Genes (25): IL16 IL17A IL1R2 IL6 LGALS9 LTA MDK MLN MZB1 NELL2 NPPC NUCB2 PDGFB PON3 PTX3 RSPO3 S100A12 SIGLEC6 SMPDL3A SPARC SPON1 TNFSF10 TNFSF11 TNFSF12 TPSAB1

Column: DataSheet_1.docx-6-Protein
Caption: multiplex PEA technology (Olink® Explore 384-Oncology and -Inflammation panel, Olink Proteomics, Uppsala, Sweden) ( **Supplementary Tables 1**)  Click here for additional data file
Genes (56): ACAA1 ACP6 ADAMTS15 AIFM1 ALDH3A1 AMIGO2 APBB1IP ATG4A ATP5IF1 CA11 CASP8 CCL13 CD276 CIAPIN1 COX5B CPE CSF3 CXCL6 DCTN1 DCXR DDAH1 DNAJA2 DNAJB1 DNER DNPH1 FXN GLOD4 GMPR HGS IL12RB1 IL1R2 IL3RA KYNU LHPP METAP2 MGMT MILR1 MYO9B NT5C3A NUDT2 P4HB PLXNA4 PROK1 PSPN PVALB RBP5 RNF41 S100A4 SCLY SEMA4C SHMT1 SORD TRAF2 TRIM21 VPS37A WIF1

Column: DataSheet_1.docx-7-Protein
Caption: multiplex PEA technology (Olink® Explore 384-Oncology and -Inflammation panel, Olink Proteomics, Uppsala, Sweden) ( **Supplementary Tables 1**)  Click here for additional data file
Genes (26): ACP6 ALDH3A1 APBB1IP ATG4A CA11 CCL13 CD276 CSF3 CXCL6 DCXR DDAH1 DNAJB1 GLOD4 IL12RB1 IL1R2 KYNU MGMT NUDT2 PLXNA4 PROK1 PSPN PVALB RBP5 SHMT1 SORD TRAF2

Column: DataSheet_1.docx-9-Protein
Caption: multiplex PEA technology (Olink® Explore 384-Oncology and -Inflammation panel, Olink Proteomics, Uppsala, Sweden) ( **Supplementary Tables 1**)  Click here for additional data file
Genes (20): ACP6 CCL23 CLEC4G FLT4 IFNG IL1R2 IL32 IL6 ITGA11 ITGAV MANSC1 MZB1 S100A12 SCGB1A1 SELPLG SMOC2 TFF2 TMPRSS15 TXNDC15 WFIKKN2

Column: DataSheet_1.docx-10-Protein
Caption: multiplex PEA technology (Olink® Explore 384-Oncology and -Inflammation panel, Olink Proteomics, Uppsala, Sweden) ( **Supplementary Tables 1**)  Click here for additional data file
Genes (6): ACP6 FLT4 IFNG IL17C IL32 MANSC1
